Gene lists read by software from the paper's tables and supplementary files (Rummagene). Names were converted to human gene symbols, whatever the organism studied; row order is not kept.

Genes (65): AFF3 ETS2 KLF6 JUN EGR3 TAL1 BCL11A RUNX2 ATF1 SIX1 ESR2 XBP1 FOSL1 HNF4G POU5F1 FOXP2 NFATC2 KDM5B USF1 ERG SIX4 FOS JUNB HOPX AR FOXM1 TP63 RBPJ HOXD10 WT1 TFAP2A BHLHE22 MYOCD CEBPA NKX2-1 ZNF217 ESR1 UPP1 NCOR2 RARB MAFK TAF1 MYB VDR FOXA2 ATF3 PRDM1 CSRNP1 GATA2 PML BHLHE40 EZH2 ETS1 GREB1 ZKSCAN1 BRCA1 SMAD6 EGR1 RUNX1 ID1 SNAPC1 TF CHD1 SOX2 RCOR1
Column: 41598_2017_1765_MOESM2_ESM.xls-Sheet1-Unnamed_2
Caption: B was composed of 49 miRNA-gene, 63 TF-gene and 32 TF-miRNA interactions (Supplementary Dataset **1**)  Supplementary Dataset 1

Genes (243): CFAP263 ZMAT3 ABCA3 SYTL2 NBL1 EYA2 ARRB1 CHST6 CAV2 HS3ST1 CRTAC1 MFSD2A CCND2 CYP24A1 CFAP91 PDLIM4 GALNT6 SPOCK3 PLEKHS1 ITIH5 HSD17B6 KRT17 MS4A2 GEM MZB1 SLC39A8 PTCHD4 CILP ACTG2 FASN EVL CPE GREM1 TRIM59 DNAI4 PRUNE2 CXCL12 EFHC1 GALNT18 PFKFB2 SCGB3A1 CCDC85A SLCO4C1 RNASE2 SLC7A11 PTPRB LTBP2 TMEM132C GFRA1 ADAM12 ST6GALNAC1 KCNN4 TMEM100 ACVRL1 TPSB2 LRRN1 IGFBP2 SPATA18 RPGRIP1L MASP1 TEKT1 PDE7B SAMD5 ABCC3 TENT5B APLNR CAPS2 DERL3 ACADL PELI1 LRRC32 DLEC1 ABCA13 ECHDC3 CCDC170 EDNRB ITGB8 FADS1 LAMP3 BPIFB1 DIO2 VSNL1 MATN3 CDC14B THBS2 GPX8 CCDC80 MGST1 TSPAN11 SERPINB5 BDNF PAPSS2 INSIG1 DSC3 DPYSL3 MAP1A IDI1 CYP51A1 FMO5 GRIA1 MUC4 HSPA4L DRC9 CIMAP3 ABCC5 SDR16C5 TSPAN8 DCLK1 NTN1 HMGCR ZNF385D TENT5C MMP16 CCL13 SGMS2 EPB41L5 SNTN IFRD1 SFRP2 TRIB3 MME CP DAPK2 THY1 CPXM2 CAVIN2 CHST9 CRABP2 FAM13C AQP5 CHI3L2 MFAP2 BTNL9 PAMR1 ROBO2 KCND3 CLDN5 LAMA3 NEK11 CFAP69 SNAP25 EMP2 SCARA5 ODAD4 FZD5 GALNT13 FAM167A BLVRB FAM81B PROM2 HOATZ ISM1 TEX9 GPM6A FMO3 PRKAA2 PROM1 SCN1A SFRP4 ANK2 INMT ANTXR1 TNFRSF21 MYH11 FLT1 RXFP1 CDH3 GKN2 CNTN6 SLC38A11 PCDH7 HPCAL1 PLXDC1 HHIP MACROD2 VIPR1 CA4 IGF1 WWC2 ADAMTSL4 P2RY1 SLC19A3 LDLR GPR4 FGF14 MXRA5 ITM2C TSPAN12 TMPRSS4 ECHDC2 MOXD1 COL5A2 MS4A15 CAPN13 DZIP3 CXCL14 FREM2 ENC1 DLC1 ESYT3 CCDC146 NECAB1 TFPI NCAM1 LIFR FHL2 MSMO1 IGFBP4 NELL2 CD24 SLC22A3 COL10A1 NFASC ZNF385B DES FBXO32 TSHZ2 SCEL VTCN1 CLCA2 SPA17 IQUB SLC4A11 ERICH3 ELAPOR1 IGFBP5 CFAP210 SPEG PTGFRN SCD DNALI1 SLFN13 SLC6A4 RGCC TMEM97 CNTN3 TACC2 KCNMA1 HMGCS1 LTBP1 ISYNA1 MYLIP DNAJC12
Column: 41598_2017_1765_MOESM2_ESM.xls-Sheet1-Unnamed_3
Caption: B was composed of 49 miRNA-gene, 63 TF-gene and 32 TF-miRNA interactions (Supplementary Dataset **1**)  Supplementary Dataset 1

Genes (26): INSIG1 VIPR1 TMEM97 TSHZ2 SCD IDI1 SPA17 HSD17B6 SLC6A4 HMGCR LAMP3 HMGCS1 TEKT1 MSMO1 GRIA1 HSPA4L IGFBP5 SNTN UPP1 SPEG ST6GALNAC1 PLXDC1 IGF1 KCNN4 IGFBP4 SFRP2
Column: 41598_2017_1765_MOESM2_ESM.xls-Sheet1-Unnamed_4
Caption: B was composed of 49 miRNA-gene, 63 TF-gene and 32 TF-miRNA interactions (Supplementary Dataset **1**)  Supplementary Dataset 1

Paper: PMC5431532
